Paper: PMC5024535
Source: Rummagene, which extracts columns of genes from supplementary tables. Genes are given as human symbols even where the study used another organism, and not in the table's order.

Column: v1.xml-Table_2-Symbol
Genes (14): ENTPD1, DPYD, DPYS, CAD, POLR3B, POLE, NME6, PRIM2, NT5C1A, REV3L, AK9, POLQ, CANT1, UPP2
